Paper: PMC7804500
Source: Rummagene, which extracts columns of genes from supplementary tables. Genes are given as human symbols even where the study used another organism, and not in the table's order.

Column: tvst-10-1-14.nxml--Gene
Caption: the literature, we summarized and identified 24 target drugs with therapeutic potential for AMD (**Table 5**)  Candidate Drugs Targeting Genes for AMDIL6VEGFATP53IL1BTGFB1
Genes (5): IL1B, IL6, TGFB1, TP53, VEGFA
